Paper: PMC4868748
Source: Rummagene, which extracts columns of genes from supplementary tables. Genes are given as human symbols even where the study used another organism, and not in the table's order.

Column: oncotarget-07-6175.nxml--Name
Caption: used as the internal control. The primers for real-time RT-PCR are available in Table **1**  The primers for real-time RT-PCRFZD1FZD2FZD3FZD4FZD5FZD6FZD7FZD8FZD9FZD10MDR1c-MycCD44Trib2Survivinβ-actinGAPDH
Genes (13): CD44, FZD1, FZD10, FZD2, FZD3, FZD4, FZD5, FZD6, FZD7, FZD8, FZD9, GAPDH, MYC
